Paper: PMC3481439
Gene lists read by software from the paper's tables and supplementary files (Rummagene). Names were converted to human gene symbols, whatever the organism studied; row order is not kept.

Column: 1471-2164-13-S6-S15.nxml--Gene
Caption: a total of 27 module genes were found to have positive association results (Table **3**)  Summary of module genes having positive association results in previous studiesNOS1APPTGS2TSNAXDISC1FLNBGSK3BPDE4DIL4DTNBP1RPP21LTATNFESR1TBPEGFRYWHAZGRIN1ATE1IFNGNOS1DGKHAKT1TP53PRKCAMAGDNMT3BMYH9
Genes (27): DTNBP1 AKT1 ATE1 LTA PTGS2 GSK3B TNF EGFR PRKCA PDE4D TSNAX RPP21 DNMT3B FLNB ESR1 IFNG TP53 MAG IL4 YWHAZ NOS1AP DISC1 TBP DGKH MYH9 GRIN1 NOS1
